Paper: PMC4355241
Gene lists read by software from the paper's tables and supplementary files (Rummagene). Names were converted to human gene symbols, whatever the organism studied; row order is not kept.

Column: v1.xml-Table_1-Short_name
Genes (21): AOC3, ADH1B, ANXA7, AEBP1, APOE, ANXA4, ALDH2, ACSL1, SERPINF2, CD44, ACOT2, TUFM, CALR, DECR1, EEF2, C1QC, ANXA3, ATP5PO, CAPG, BLVRB, CYP21A2

Column: v1.xml-Table_1-Short_name_1
Genes (17): PEBP1, PHB1, SERPINF1, THRB, NCALD, MYL6, IMMT, KRT8, LAMA4, LAMB2, LAMC1, LDHB, SPP2, PIP, KIFAP3, KRT7, SRPX
